Paper: PMC9685974
Source: Rummagene, which extracts columns of genes from supplementary tables. Genes are given as human symbols even where the study used another organism, and not in the table's order.

Column: 40246_2022_435_MOESM4_ESM.docx-0-Hugo_Symbol; 40246_2022_435_MOESM4_ESM.docx-1-Gene; 40246_2022_Article_435.nxml--Gene
Caption: nucleotide context, and computationally discovered and experimentally validated cancer driver genes [9] (Additional file **4**)  Additional file 4: Supplementary Table 1. Total number of potentially pathogenic variants discovered in each prioritized gene; and support for these genes across different cancer gene databases. Supplementary Table 2. Patient IDs for the patients with rare pathogenic variants in each gene. Supplementary Table 3. Clinical features and pathogenic variants identified in 89 breast cancer patients. Supplementary Table 4. Involvement in cancer for seven of our selected variants, as reported in the literature. Supplementary Table 5. PCR primers and cycling conditions used for Sanger sequencing
Genes (37): ERBB3, MLLT1, HLA-B, CLIP1, ROS1, MGA, H3-3A, PTPRB, CHIC2, FBLN2, GNAS, CUX1, PDGFRB, CNTRL, ISX, RABEP1, ZNF479, NTRK1, TPTE2, RNF213, GPRIN2, CBFA2T3, DCC, BRD7, HLA-A, HLA-DRB1, MYO5A, NUP214, TET2, NBEA, MAF, AKAP9, MUC4, NRG1, KMT2C, ELN, RNF43

Column: 40246_2022_435_MOESM4_ESM.docx-2-Gene
Genes (14): NBEA, BRD7, CLIP1, GPRIN2, MAF, HLA-DRB1, MYO5A, NRG1, MUC4, TPTE2, GNAS, CUX1, KMT2C, MGA

Column: 40246_2022_435_MOESM4_ESM.docx-3-Gene
Genes (6): ERBB3, NTRK1, RNF43, HLA-B, DCC, TET2

Column: 40246_2022_435_MOESM4_ESM.docx-4-Gene
Genes (10): BRD7, NRG1, NBEA, GPRIN2, MYO5A, CLIP1, MGA, TPTE2, GNAS, CUX1
